Gene lists read by software from the paper's tables and supplementary files (Rummagene). Names were converted to human gene symbols, whatever the organism studied; row order is not kept.

Genes (6): SNRPD3, CSE1L, RAN, TUBA1A, USP14, CCT7
Column: 12944_2020_Article_1299.nxml--Gene
Caption: on aortic stenosis, based on univariate logistic proportional regression analysis, are shown in Table **8**  The hub genes and their effect on aortic valve sclerosis based on univariate logistic proportional regression analysisRANCCT7CSE1LSNRPD3TUBA1AUSP14PSMD9CDK4RPL23AXRCC6EIF2S1

Genes (5): PSMD9, EIF2S1, RPL23A, CDK4, XRCC6
Column: 12944_2020_Article_1299.nxml--Gene_1

Genes (11): PSMD9, RAN, SNRPD3, XRCC6, TUBA1A, EIF2S1, USP14, CSE1L, RPL23A, CDK4, CCT7
Column: 12944_2020_Article_1299.nxml--GENE

Paper: PMC7260852
